Paper: PMC12030785
Gene lists read by software from the paper's tables and supplementary files (Rummagene). Names were converted to human gene symbols, whatever the organism studied; row order is not kept.

Column: vaccines-13-00344.nxml-Table_5-Origin_Protein
Genes (9): ABCC3, EGFR, ERBB2, HNRNPL, LCK, MUC1, NELFA, SART3, UBE2V1
